Paper: PMC13559293
Gene lists read by software from the paper's tables and supplementary files (Rummagene). Names were converted to human gene symbols, whatever the organism studied; row order is not kept.

Column: jtd-18-08-866-supplementary.pdf-4-Gene_Symbol
Genes (17): NUP214, UBR5, NOTCH1, ZNF384, LRP1B, AFF3, GRIN2A, RB1, TP53, ARID1A, KMT2D, KMT2C, POLQ, FAT4, NCOR2, PTPRB, CIC

Column: jtd-18-08-866-supplementary.pdf-5-Gene_Symbol
Genes (12): LRP1B, GRIN2A, POLQ, ARID1A, FAT4, RB1, UBR5, KMT2D, NOTCH1, TP53, PTPRB, KMT2C
